Paper: PMC9297641 (part 77 of 92)
Source: Rummagene, which extracts columns of genes from supplementary tables. Genes are given as human symbols even where the study used another organism, and not in the table's order.

Column: 12920_2022_1306_MOESM3_ESM.xlsx-GO_gene_sets_used_in_the_GSEA-Unnamed_263
Caption: Additional file 3. GO and KEGG gene sets used in the GSEA
Genes (374): SVIL, PIP5K1A, GORASP1, TRIM46, SHANK3, CD74, SPG7, RAD17, MRPL47, PDHA1, ARHGEF2, PRKCG, TNR, REST, PSMB10, IFT80, POLG, HMGN3, KIDINS220, HERC1, FBXW11, BTRC, BBS2, ABCC9, COPB2, IMMP2L, PEX5, ACTR10, TBCD, NMI, ATAD3A, SNX3, PSMA4, MCOLN1, SCO1, ITIH5, CYBA, P2RX5, SFRP2, PHF6, TFG, BCL2, ATP7A, PNPT1, BCORL1, MAPK1, ENPP1, ATF7IP, NOL3, ALDH5A1, BIK, SLC43A1, ATXN2, VGF, TFEB, THRA, ISLR2, CDC50A, PSMB8, TINF2, SPOCK2, JAG1, CLCN7, PFKFB3, CDC6, CD81, TUBB, ENTPD1, BCL2L1, CUL4B, SBDS, MAFB, GRIPAP1, PGM5, IFNGR1, TRPC7, PRKRA, DDX59, SPHK1, NXN, BMP2, ZNF503, SCNN1B, PDE2A, NCOA3, IKBKB, GTF2IRD1, NDUFB11, ATP6V0C, PHGDH, CRB1, CCNB1, PMAIP1, DACT1, IRS4, OGT, BAG5, ARID4A, EPB41L1, DHDDS, PLCB2, RAP2A, WDR54, RPL24, PTPRS, WNK1, PPP1R9A, AP1G2, STAMBP, HEG1, TGFB3, GUCA1B, OFD1, TRMT5, CCR2, CCNT1, PIGV, BLM, MINPP1, RRAGD, HYLS1, PPARG, SORBS2, TEK, MAN2B1, TFCP2, DDX21, AP3D1, UTP15, RAP1B, GOLPH3, CFB, FANCL, CCL3L1, DGCR8, PLEKHA3, PRDX6, SF3A2, RFWD3, PLA2G4C, RAB4A, SPIRE2, CRTAM, TSEN34, DYRK1A, PMS1, LATS1, SLC6A20, HADHA, TRAF2, WDR77, PITX2, FZD3, MYO1G, STAMBPL1, PLP1, FAT4, ABCC3, ATG10, ACAT1, CPT1A, TBK1, NEU1, SERPINH1, PRSS3, NRP1, SIN3A, PTEN, UBE2N, BLMH, PTPRA, AZU1, CALM1, CAST, FBN2, DCXR, GATAD2B, PSMB4, SLC25A1, XPR1, ATRX, SRC, CHD7, MAPK6, RPS24, CEP63, BDKRB2, RIOK2, SORL1, LMNA, PSMB7, SOD1, PLCG2, ADAMTS10, SLC11A1, SRI, PEX16, ASPH, GNB4, EPB41L5, RPS27, THADA, IL21, CPNE3, RFK, ANTXR2, SLC4A2, CCND1, UBE3B, VRK2, RREB1, PDGFRA, DNAH1, NFIX, LRIG2, SAA1, BICD1, MTX2, ACSBG2, LAMA2, BCOR, MAPK7, ATG12, USP27X, TGIF2, NRAS, RAD51C, ERLIN2, CALB2, LDB1, CACNG8, PTPN22, TBP, SCARB2, SEMA5A, ATP8A2, ZP3, BSG, TCIRG1, KLHL12, GIPC1, FOXP1, PLS1, TMSB4X, SNCA, ECE1, TIAM1, PORCN, SLC5A6, SI, CDKN1C, MID2, DNAJC6, SMOC1, PRKACA, LMBR1, RHOT1, LONRF1, AVP, RIPK2, PITX1, MYSM1, RAB18, G6PC3, CD177, CYP26C1, USP13, LZTR1, NKX2-6, TUBG1, INPP5E, CD6, ABCB11, PHLDB2, COG3, UCP2, AP4M1, CCKAR, TAOK2, STK17A, PSMA7, SUPV3L1, HPS6, POM121, SQSTM1, TTN, PLP2, SLC5A2, TAF1, OR11L1, FANCB, CAMK2B, HAVCR2, RAB14, PIN1, PPP1CA, SLC18A2, TLR3, CUL7, TBL1X, TIPE2, TFF3, AP3B1, B4GALT6, SLC7A5, MAB21L2, CACNA1I, ZBTB16, IRF2BP2, MYO5A, INPP4B, VAV2, RTKN, AGPAT2, SPTBN2, PARD3, SURF1, DNASE1, LIPC, NTNG1, PPP5C, CLDN1, PARK7, BLTP1, WIPF1, SPTBN5, PSMB3, SETBP1, USP34, PML, PTPN1, BNIP2, SMN1, AXL, CDC42, SUPT6H, OR5C1, GAD1, CLDN6, SYNE1, VIP, RAB11B, ADAM18, SYNJ1, SOX6, PIGN, MAD1L1, CEP57, HRAS, PAK1, RPS19, RPS7, SKP2, RGS6, SNX14, NUP133, BTG2, RP2, SCYL1, MPV17, S100A10, PSMA3, MRPS35, DDX6, DPYD, RCSD1, CLIC3, STC1, PRKCZ, ADCY3, STYX, PRLR, HAO1, PTPRJ

Column: 12920_2022_1306_MOESM3_ESM.xlsx-GO_gene_sets_used_in_the_GSEA-Unnamed_264
Caption: Additional file 3. GO and KEGG gene sets used in the GSEA
Genes (376): PACS2, PSMD6, SFXN5, ALDH8A1, ZFYVE19, IDH2, FKBP10, RSAD2, EFHC2, GLS, PDZD11, BID, CHM, TMSB4Y, SMARCC1, PSMA5, OR2L8, RFWD3, ARID2, TOMM22, PSMB1, SLC5A2, BNIP3, RELN, TFR2, PDGFRB, CPNE1, NR1H4, FZD6, CDKN2A, MAP2K6, ANG, RFPL1, BBS4, IGBP1, DUSP26, HIP1R, MAP3K7, CUL4B, IDS, TFRC, SOCS6, LMNA, SHH, PARS2, PPP1CC, MTMR3, STAT4, ADAM15, WDR4, LZTR1, PELI1, SKI, TSSK3, ISCA1, ATP7B, CCL4, PEX16, RDX, GPR137B, CPLX1, STK11, SDHC, NAT8, WNT1, PLS3, CALM3, BIRC3, CD177, B4GALT5, FBXO7, RPS27A, ADAM17, MADD, PLEKHA1, CD81, STXBP2, MIDN, TBX3, TLR4, TRAF7, MTMR2, DCX, OTUB1, TBXA2R, BAG3, PTCD2, LGR6, TRRAP, ATXN10, MFHAS1, NDRG4, COL2A1, PEF1, PFKFB4, PDE3B, CDT1, HPS4, NECAP1, SDC1, ANKRD27, PSMC1, SLC4A1, TREM2, SKAP1, SRPRB, SOD1, TNFSF12, TRIP12, IDH3B, ACVR1, PPAT, VANGL1, DCHS1, LDHA, CXCR4, MAPK3, THOC5, ENY2, DOCK10, PML, FOXH1, PRKDC, PSMB4, TNFRSF4, CHD8, MSRA, PIGA, CREB3L1, BIRC6, CIITA, DAZ2, ARRDC4, PORCN, RPGR, SGCE, KLF4, H6PD, PSMA4, MAP2K4, VPS53, PAK2, ACSS2, PICALM, CEACAM1, RRAGC, RARB, DEAF1, CDA, MVK, RPL29, HAP1, NLGN1, VAMP2, BAX, CUL3, CPT1A, NXN, RAB11B, TRPV2, PSMB8, FLI1, RAD21, BAD, SLC26A2, ACAT1, SCNN1G, RPS25, GMPPA, PLCB3, GATA5, PPP1R11, TACR1, DDX54, FIGNL1, ARFGEF2, TERT, MAPK1, RAP2B, CACNA1H, CBL, USP36, PITX2, UBE2D1, BPGM, TNFSF18, BAZ1B, CAPN1, TGFBR3, ZNF703, RGS2, HOXD13, BICD1, CCBE1, SUPT7L, WDR1, VNN1, CPT2, BRCA1, YPEL5, PEX12, PURA, TUBB6, SPAST, TMEM129, TGFBR1, TIA1, FBXO38, ZW10, BCAP31, KLHL15, INSR, SRC, SNAP25, SLC16A3, DNAL1, HBA2, DGKZ, ATRX, PLAGL2, KRAS, OCRL, PI3, SOS1, PIK3R3, PNKP, PRKCD, TNF, UCP3, SYTL4, PDHB, HSPD1, RPS26, B2M, RASGRP1, TNFSF15, ARHGEF10, XYLT2, PKHD1, ARID5B, TAF1, MAPK7, NDUFB3, PRNP, RYK, P2RX7, TACSTD2, GTF2I, PLXND1, RIOK3, GPR65, OR2A5, RAF1, MAP3K12, CCNT2, HDAC4, PTPRE, SECISBP2, THBD, CNBP, TFAP2A, TRAF6, NRP1, SYMPK, TIMP1, SATB2, TNNI3K, LRFN3, CDC20, MAX, UCN, PHB1, RBBP4, ACVR2A, STARD3NL, PLD2, AKR1D1, VPS4B, TALDO1, ATP7A, TP53, MMP25, SOCS1, ACOX1, RREB1, RET, SLC29A3, FXYD1, PIK3R5, BCAT2, GGH, WAS, TRDN, CNOT3, BCL2L12, ITCH, RNF2, DTNBP1, PTN, BRIP1, GNAQ, EHMT1, SRI, DOCK6, RPL35A, MASP1, IRS2, INS, PSMB9, SDCCAG8, PIAS1, CACNG6, AP3D1, CHMP1B, PPARD, ALDH18A1, PLXNA1, PYGL, CACNA1I, TAOK1, TFDP1, CSPP1, AZGP1, MERTK, CDH23, AGPAT5, CASK, PMM2, TRIP11, WDR59, GALNS, VIP, CHST3, ZNF304, MAP2K1, CLDN2, PTRH2, CAMK2B, RAD23A, ELAC2, AGGF1, NKD1, PHF6, SLC18A2, UBE2V1, OTX2, TRAPPC4, RARRES2, PTPRO, CTSF, VPS35, ZNF224, NEUROD2, ABCC11, FBXO31, UMPS, SFTPD, TM9SF4, KIF14, PPP2CA, TYRO3, GALC, TRPM4, MYADM, RASIP1, DIAPH3, RPL23, ATP10A, PSAT1, PLXNA3, SOCS2, PRKCZ, PSEN1, SOX4, BCLAF1, NCOA1

Column: 12920_2022_1306_MOESM3_ESM.xlsx-GO_gene_sets_used_in_the_GSEA-Unnamed_265
Caption: Additional file 3. GO and KEGG gene sets used in the GSEA
Genes (374): USF1, ARHGAP9, VPS25, IDUA, SPACA1, PRKAA1, NUP153, SLC8A1, PTPN6, NR1I2, LRP5, PARD3, PIGC, MAPK8, SUMO1, NFS1, AURKB, SLC5A3, KLRC4, NGLY1, EPB41L5, WNT7A, IRF2BP2, CPLX1, RAD51, CA8, FANCG, PIGO, FOXH1, ZNF703, PTGS2, SHC1, MAP1B, BAP1, COL11A2, PTPRN, RPS20, TRIM2, XYLT2, TP53INP1, BCOR, SLC25A4, NEK9, RANBP1, BMP5, TOX, EPS8L3, BNIP3L, MAGEL2, IL21, SAR1A, DVL1, BTNL2, SMAD4, MMP14, PLCB4, TIMP1, SFRP1, AFF4, PLCG1, EXT2, PARP9, SLC26A2, KIF14, PER2, FARS2, PPT1, MYCN, PRPF4, TRIM54, EIF2AK2, ZNF81, PSMD6, CHD7, MCFD2, ABCG1, TMCO1, DGAT1, NR1D2, NNT, BAX, RFC2, RELA, ACTB, TBCD, FLI1, ERCC5, TACR3, CCL21, TMSB10, SLC35A1, STAMBP, KISS1, YY1AP1, PLOD1, POP1, BLM, WDR19, LSG1, DNAI2, CIITA, DCHS1, CST7, WNT2, PPP1R9B, REST, IL10, ELOVL1, RET, PIGN, OR2AK2, ADAMTS10, BDNF, RGS4, SP3, CCL5, EXOSC9, TBL1XR1, RBBP8, CLCNKA, ATXN1, INVS, ARID2, ROCK1, B2M, SMARCAD1, SEC24C, LRSAM1, PLA2G4C, CORO1B, CACNA1H, CLDN1, TASP1, ZNF354A, EXPH5, DNAJB6, CAST, SDCBP, TP53, FTO, VPS13A, PLSCR1, TAF15, TRADD, PRKCD, VPS11, C4A, NXN, RAC2, SOAT1, PNN, SULT1E1, PTBP2, WDR35, LINS1, IL33, FAM20C, PSMC2, CUL4B, TLR4, CYP27B1, SUMO2, LMBRD1, ADAM19, MPV17, NEK1, PSMA6, CCND1, SEMA6D, CYB5A, TYRO3, RPS26, PMM2, TBCE, SUCLG1, EEF1A2, CHRNA6, TGFB1, RECQL, CD1A, TRPM2, SOCS3, CASP8, PDGFRA, SHH, IFT57, MYH3, BACH2, EDA, ELMO2, ASAH2, MAPKAPK3, CD83, RP2, TNNT3, DALRD3, CCNB1, TRERF1, TFDP2, PORCN, STAC, MYD88, PAK3, AMOTL2, ARL13B, RETN, ARL3, OR51T1, PSMB5, GUF1, DNMT3A, ZBTB7A, NDUFA12, MTHFD1, SLC43A1, SETBP1, CHST2, SNX14, SOD1, NKAP, AVP, SOS1, SLC39A8, TEK, CRIPT, MASP1, SPSB4, PSMB10, CLN6, SPP1, PIGY, FANCF, CDK5RAP2, PRDM14, SHMT1, UTRN, PIK3CA, TSC1, ZC3H12A, TIAM1, CAV1, BIK, SEMA7A, DEPDC5, WDR77, STAT1, F2RL3, MAPK1, ECHS1, USP2, EED, PRNP, MAP3K7, SLFN11, CARD9, ARPC5L, NLGN3, ACVR1, EZH2, ESAM, RUNX1, TRPV4, NDUFS3, MRPL44, SYNJ1, GOPC, RAD23A, CC2D1A, BRD2, LMOD3, RNF6, ZFYVE26, CCBE1, MAP2K2, PRKCI, EIF2B4, MTMR2, MRAP, NOG, ALKBH1, CALCA, KCTD10, VAV1, HESX1, DYNC2H1, C1QBP, RPS28, CDC25C, SHOX2, RBX1, HLA-DPB1, PDPK1, SERPINE2, MST1, LEPROT, CEP290, VAMP3, PSMB9, MKKS, TRIP11, PFKL, TOR1A, SLAMF8, ALPL, FBXO44, PDK1, IFT81, ERCC1, MYH6, PLXNA2, RAD18, CD4, GATA5, EVL, OASL, CCDC8, PPP2R1A, EFTUD2, PKP1, AP3D1, ERLIN2, PLP1, SLC39A10, CDC42, GPX4, ZMAT5, TAF5, PEX16, ADAM9, CBR1, PSMA5, BCL2, HPS6, RIN2, BCL2L1, PPP2R3C, DTNBP1, OTX2, SLC22A16, HMGCL, SOHLH2, UBE2E1, ALS2, COX15, LRRC56, NUMA1, APOBEC3B, HNF4A, STAG2, WNT11, ATP7B, KCNH6, EXTL3, PSMB2, GPRASP3, CLCN7, COL23A1, USP28, TRPC5, DSP, BCHE, PPFIA1, MTDH, RB1CC1, BAIAP3, RPL34, CD33, SREBF1, TLR5, COL9A1, PRKACA, RBM10, WARS2, P2RY1

Column: 12920_2022_1306_MOESM3_ESM.xlsx-GO_gene_sets_used_in_the_GSEA-Unnamed_266
Caption: Additional file 3. GO and KEGG gene sets used in the GSEA
Genes (381): TMPRSS4, RNMT, RPS6KB1, UBE2E2, RGN, CAPN1, PTAFR, HK1, ACTB, NCOA1, PDGFA, ARID2, VCAM1, SHOC2, TNF, DUSP6, VWA1, STC1, MEIS2, ABHD5, EIF2AK3, CAPG, MKKS, PAX8, PTCH2, RSPO2, NDUFS2, SYNJ2, SPP1, CCNB1, PPP1R15B, VEGFA, CAB39, ATP6AP1, ITCH, AVP, NEBL, SFRP2, ATP1A1, TDRD1, USP6NL, SCNN1B, CLDN9, C4BPA, EHHADH, GRIPAP1, RPS27A, TGFBR2, PSEN1, SOD2, FKBP14, GPAM, SPARC, SMURF1, CACNA1H, U2AF1, PLXNB1, MBNL3, MYOD1, WAC, NGB, NEK1, DACT1, CASP1, SLC45A3, TCL1A, SPATA22, CDC42, TRIO, ATP6V1A, DDX18, TNFSF18, JMJD1C, RASGRF1, ZNF81, ACAT1, ACTA2, HES2, ILDR1, RORA, SH3PXD2B, AURKB, CDH1, ETNK1, PSMC3, FIP1L1, CSPP1, TBC1D14, DHX30, PSD, FLNB, PTPN1, CRLF1, DOCK5, FAM20A, STX16, SAMD9L, RELN, PPP1R1B, HBB, SKI, PLA2G6, PF4, USP9X, FANCF, PMAIP1, IL33, GPHN, PREPL, GAS7, SLC8A3, SOS2, ARID5B, OR2L3, VPS13B, PIK3R3, PLP1, CBFA2T3, HAP1, SLC23A2, TYROBP, RPS29, CERKL, PLCD1, PSMA6, TOMM7, PLSCR3, SMAD4, SRP54, MTX2, CDSN, GOLPH3, MAPK3, RBX1, RFC1, BCL2L2, FBXO7, PSMA7, MME, ELOVL4, CUL4A, ZXDC, EFTUD2, CCL7, STAR, TEK, WNT3, TWIST1, SNX4, CHRNB1, CST3, RBM8A, NFIX, LXN, CDKL5, ADAMTS4, MCOLN1, RAB33A, VHL, NUP155, RND2, RAD23B, CLEC7A, RELB, PAWR, GPAA1, DRD4, RNASEH1, BRD2, ROM1, RAB9A, TGFBR3, LIMS2, RNF6, ABCE1, PAFAH1B1, CXCL12, MAPK11, ARHGEF7, PTEN, FGFR3, PIK3R1, TLE6, TBCC, PIGN, GTF2I, NFKBIZ, UNC13D, TBX22, TGFB1I1, DKK1, CLCN4, YIF1B, PORCN, SHMT2, DNAJC3, CAV2, KLF4, BIN1, PRPF31, GLB1, RAPSN, USP37, BIN3, IL12A, HOOK3, SPHK2, BCL9, ITGB1BP1, BCOR, UXT, SF3B5, BAD, CD276, SLC25A19, TMCO1, ABL1, SLC30A5, CD8B, SLC12A5, STIL, PLAG1, SORL1, PAPSS2, FANCE, CAV1, MYOZ1, SON, DHRS3, TIMM8A, TUBG1, CLSTN2, CYP19A1, RPS27, CDK5RAP2, TRIM46, UBE2L6, PKP2, CASK, PPP6C, PFKM, REEP6, DIAPH3, STX11, POLR1D, ADCY6, COL12A1, AVPR1A, RYR1, SAMD9, PSAT1, HS6ST1, SREBF2, NUP54, CSNK2A1, TP53, BBS12, RIC8A, SRC, SMAP1, ANAPC1, PIGF, USP28, BCAS3, PTPRR, PKD2, KCTD7, LAX1, SLC8A1, BLK, GATA2, CAMK2B, HSPB3, SEC23B, AZGP1, FBXO30, AURKA, CLPP, ENPP2, ALDH1A2, RANBP2, RPS2, PSMD9, RPGR, RPS3, AIG1, PRPF8, TRAF2, ALDOB, MVP, LMNA, SETDB2, PSMB10, VPS11, POLB, NRAS, ADAM7, PDGFRA, LRSAM1, P2RY12, ASB16, EVI5, DHDDS, PTPN11, PACS2, PSAP, CIITA, PLCH2, OCRL, OR2T2, CDK5RAP3, TMEM38B, NUMA1, CLN6, TMF1, CD1C, FGFRL1, HYOU1, CHD7, PPP2R5D, MAPK8, ITM2B, TFE3, PLOD3, MTHFR, CES2, CYFIP2, TRPS1, CYBRD1, VCL, RPS7, RIN2, CACNA1A, HAX1, CCDC47, PSMB6, SPAG9, PTK2, TMEM63A, NDEL1, STK11, BTRC, ACTG1, TSG101, RAN, CDH23, ITSN1, HIRA, FASTKD3, CXCL6, GAB2, AIRE, PDK2, FKRP, SLC5A5, LRRK1, PNPO, LYST, ARHGAP18, LACRT, PXN, RUNX1, TLN1, TBCD, PRKCE, MIPEP, TSC2, KCNK17, LATS1, ZMPSTE24, RARA, PSMC1, RHAG, CRB3, FZD3, PICK1, PLAGL1, PSMB3, DHX38, DDX21, ALG14

Column: 12920_2022_1306_MOESM3_ESM.xlsx-GO_gene_sets_used_in_the_GSEA-Unnamed_267
Caption: Additional file 3. GO and KEGG gene sets used in the GSEA
Genes (372): RPS19, KIF3B, CD28, CSF1R, PSMB4, ANXA8, PSEN1, MAPK1, ENY2, SKIL, TLK2, SLC39A8, PEX3, ACE2, SP1, RAB28, ATG5, COL23A1, ASCC1, NXN, FBXO38, RPUSD4, COL1A1, SOCS1, PDK3, WFS1, CAPZA1, PRMT8, STYX, FOXJ2, ETFA, PDLIM7, CAV3, RORA, PPARA, PTAFR, SOX4, CAMK2D, GTF2I, DNAL1, PML, ACTL6B, RANGAP1, SYT17, F11R, LDB1, SHC1, USP27X, SORT1, GPR137B, FBLN1, TP53BP1, ALG14, PRKACA, SNX17, STARD8, MAPK7, SCP2, NEK11, SEC22C, GPC4, SDHD, UMPS, TRAM2, MITF, ARX, TAF9, TULP3, SOCS3, BCR, USP13, EBP, TAP1, RPL24, DUOX1, RPS29, PFKP, EDA, PSMA7, RPS27A, VEGFA, CIITA, CPNE3, CACNA1D, USP9Y, XPR1, SDHA, MAF, HEG1, PIGO, CDC42, RPL14, TSPO, TESC, TRPM4, ASH2L, PPP2R1A, ARSA, TRPT1, SIN3A, TNF, ARSB, OTOF, ZNF335, MTMR8, USP4, UCN, DHX38, RTTN, ARL13B, MCTP1, HOXD13, CDS2, VEGFB, CPAP, SHANK3, NRAS, VPS35, AQP10, RGPD2, TREM2, PSMC4, UBE2Q2, ADA, NKX2-6, ADAMTS1, AKNA, ERCC2, ARV1, RGN, OVOL2, OPA1, TIMP1, RPS7, TRIM24, SLC6A1, TPRKB, DOCK8, PPARD, ANG, BLTP1, PLSCR4, NDUFB11, MYOD1, TGIF1, EIF4G1, MRPS35, MED25, UPB1, MAPK9, NMI, SNX3, BOK, CCPG1, PSMC1, RBM8A, PIK3CD, ROCK1, SNX6, EFTUD2, MYO1G, SET, PPP2R5D, MOAP1, LETM1, ELL3, ISG15, ADAR, RFC2, CDH1, SRF, MTMR4, SYT7, CRAT, CPNE1, APOL1, CABP4, PECAM1, EIF2AK3, RUNX3, ATRX, NUDT11, RIPK1, CDT1, TSC1, OR2T33, SHH, CYFIP2, PAPSS1, SIRT6, B2M, AVPR1A, AP3B1, HDAC10, SAR1B, WEE1, ZMYND10, PLP1, SCN10A, WNT6, SNAP29, HYLS1, NDUFS1, ZC3H12A, PRAM1, RORC, APH1B, SERPINB7, SLC9A1, SUMO1, BCOR, NEUROD2, KLRC4, PLS1, STAG2, SEMA4A, TRIOBP, CHST3, CTNNBL1, PTK2, ZNRF3, METTL3, ESR1, VAMP3, AGTPBP1, LIME1, MYADM, PVALB, RTKN, SOCS6, ZCCHC9, SETBP1, MUC16, RAF1, PTEN, TUBGCP2, SULT1A2, BBS12, UBE2B, KLHL7, PER2, KRT20, TCP11, BMP7, PTPN1, LMNB1, RANBP2, PTPN11, LMO3, KLF10, ST3GAL4, CENPH, SYT8, HOOK3, PPP1R9B, PIGW, CYP4F11, RPS20, TRAPPC4, SRI, CUBN, KY, PSMB7, LGALS12, RBBP6, FANCE, MRPL23, SFRP1, HPS1, DMPK, RHCE, PCDHGB1, AGL, IFT74, PSMB1, RB1, CFLAR, ATAD3A, CD1D, USP36, CBFB, CASQ1, TFAP2A, BAD, PPIG, TRH, PLXNB1, RAD51, TBL1XR1, BDKRB1, PRRT2, WDR26, ACTG1, STAR, TERT, ESAM, RCC2, SNX14, PRPF4, BAZ1B, SLC25A4, TBP, PSRC1, RARA, CCL8, LMNA, OTX2, MBTPS2, AIFM1, SPHK2, SLC8A2, PHYH, FOXH1, PIK3CA, KCNQ1, HSP90B1, DEGS1, SEC14L1, XRCC4, PLCL1, BBS1, TNFAIP3, CLCN4, CDKN1C, POMC, MRPS25, HUWE1, DPM1, PDE6B, CD22, IFT140, CDC34, PF4V1, MDM2, SCT, GOPC, OR5K2, KRT1, PHIP, PIGH, PRSS12, NEK1, PRKAG2, SQLE, SMO, STAT5B, RFWD3, RPS26, NAT8, MKS1, CPNE5, ARHGAP10, VAV1, TAOK2, STIM1, YEATS2, PCCB, RNASEL, MTRR, HSPD1, TGM2, RREB1, FLI1, RFX2, LPIN3, PKD2L1, GRIPAP1, WNT10A, RPH3AL, PEX14, MINK1, PSMC2

Column: 12920_2022_1306_MOESM3_ESM.xlsx-GO_gene_sets_used_in_the_GSEA-Unnamed_268
Caption: Additional file 3. GO and KEGG gene sets used in the GSEA
Genes (374): KIF11, GPR143, LMNA, NEB, BCL11B, CHRNA10, DNMT3A, ALPK1, LAMB2, DSEL, IL20RA, VAMP3, CDK10, MARVELD3, FOXRED1, PIGV, CLDN5, SON, SBF2, SLC39A4, MBD2, WNT10B, RP1L1, ACTN1, KIF13A, PRKCD, VIM, KL, TNFRSF1B, RPL38, PPT1, CDC6, SART1, AKT3, IRF2BP2, NLGN2, SNTG2, VEGFB, OTX2, ENTPD4, SPRY4, CHRNA7, PDE6B, TRIM68, TLE6, BCL2, TRPM7, NDEL1, CACNG8, CCBE1, ACRBP, CARD9, KLF10, SLC13A2, LZTR1, PSMB1, GRAP2, RARG, TOE1, IMPG2, S100A8, CD38, SCTR, TAOK1, PRKCA, RAB5A, MTMR1, TFB2M, COQ9, TPM2, SEMA4G, BAZ1B, PDHA1, QDPR, EDAR, VCAM1, SREBF2, CAMK2N1, WNK1, TAF1, ATP8A2, S100A11, STAT3, FGB, PAX2, MAPK10, TAF6, CD44, RBM4B, CDC42, SPTLC3, STX7, RSPO3, BMP2, TIMM8A, DNAJB13, SYTL3, TSEN54, HDAC3, RNF13, RYK, SLC25A12, SREBF1, PMFBP1, SIAH2, CPNE1, PRPF4, TSPO, LTV1, PPP3CA, GPRASP3, PML, DNAJC5, DST, NPHP3, NDP, C4BPB, CASP2, MYH7, CD1E, RPS6KB1, GBF1, PLCG1, HYAL2, ZDHHC2, COPB2, DDI2, NFKB2, PRKCQ, SERPINH1, NGLY1, GATA1, PELO, PPARD, WNT1, LATS1, KCNK15, TXN, PKLR, SERPINA1, DMXL2, CD276, SFTPD, LEPROT, PDGFB, GJB1, BUB1B, CD36, PTPRC, ATXN10, PLS1, PLSCR2, PLEKHG2, RPS28, SCPEP1, TMOD1, CNNM2, PGLYRP4, AIM2, EBF3, CAPZA2, SF1, WDR35, PSMC3, XPA, SLC8A1, SLC6A6, SLC2A1, ATP6V1A, TM7SF2, TULP3, SGPL1, SSH2, VILL, SNCA, RAB3GAP1, IL17RC, GNRH1, COLQ, RAD51C, PTEN, MECP2, ASF1B, FANCL, GTF2I, PRPF8, NSDHL, POLR1D, CD1D, USP8, VPS52, COL4A4, SEMA6A, PTPN2, SULT1A1, PLOD1, TBCD, RGN, KLHL12, TRRAP, CHST3, PSMB2, PDCD5, PSMC5, TBC1D3, ALMS1, TREX1, KLHL22, SULT1E1, NUP93, NTNG1, GAD1, FOXH1, OFD1, SNAP25, LMAN1, SEC24D, SLIT2, CTBP1, RTN4, TWIST1, NR1H4, CD19, EIF4ENIF1, PHKA1, RNASEH2A, SBDS, ATRX, WNT7A, SLC4A5, SMPD1, CCNK, ADIPOQ, RPL27, CALML5, TGM1, NCF2, TMSB10, BBS4, MSH2, TBC1D17, DHX30, TBC1D5, CALM1, SCN5A, RABEP1, FZD9, HIRA, HCN1, ATXN1, PSMA7, RHD, PSMC2, OR2A42, TIMP4, MYLK, ACADVL, ZNF81, ARX, VAV2, FERRY3, COL4A1, VAMP2, GUF1, TTC7A, CDKN1B, PRDX1, RREB1, PSMB5, TLE2, ITM2B, PCGF6, PPAN, BRCA2, TFG, MRPL12, FARS2, NEK1, PARD3, CHD4, VCL, IL18RAP, RAB9A, PRKACB, PTGER1, FLT4, AGGF1, RB1, SLC25A4, KLF7, MAPK8, NHERF2, MAPK1, SLC17A7, NR1H2, ARL13B, TRAF7, SYT7, TSC1, ADK, ARSB, MAP2K1, PTK7, RNF31, RECK, CLEC7A, CPEB4, PURA, PGAM1, CTSK, IL33, MTMR3, NDE1, CAPN1, NR2E1, ARL3, SPIRE2, SOX10, RGS2, NFIX, CBFB, LFNG, WWOX, SOX12, SEMA5B, SRC, NEUROD2, PCCA, SFRP1, B2M, ALAS2, PHYH, RAP1GDS1, CHKB, BMP7, C3, TRIP12, NDFIP1, DPYSL5, RBPJ, THBS1, DOCK2, PSMB8, CNOT8, RPL35A, VPS18, RFC3, TMTC3, MYH11, CACNA1E, CLIC3, CIITA, ARHGAP18, FANCF, PDK4, USP7, COPS2, SLC5A2, SYNE2, CCL13, DIABLO, RCC2, LRP6, MFN1, FASLG, IRS2, RRAS, EBP, GPAM, NDUFS4, CYP4F12, TP53I13, BRIP1, SKIC2

Column: 12920_2022_1306_MOESM3_ESM.xlsx-GO_gene_sets_used_in_the_GSEA-Unnamed_269
Caption: Additional file 3. GO and KEGG gene sets used in the GSEA
Genes (364): INPP5E, TRPC4, NPHP1, UPF3B, NAGLU, GK, PCM1, PPIA, MAD1L1, B4GALT6, LIME1, FGFR3, RPL23, IGF2BP2, ACOX1, SENP2, CCDC28B, PFKL, PAIP2, CA8, PGLYRP4, MKS1, TMSB4X, UBE4A, DDX6, EDEM1, SOX10, LMBR1, GMPPB, SETBP1, MCM8, TCF20, CLDN5, KRT17, ACVR1B, SEMA3G, LYZL6, VAV1, SPAG4, NTN1, SLPI, NIPBL, SLC8A3, CCL21, TNFSF12, OR2T35, WNT7B, DOCK6, SYTL4, RXRA, CD47, KCND3, SLC30A1, S100A9, TPT1, PIGB, CDH2, IL33R, NCOA4, RAD52, SOS2, PSMB9, LPXN, SSH1, RYR1, FANCG, DHCR24, BGN, GATA2, MTX2, SLC33A1, PSMB3, BMPR1A, ATF7IP, ALDH3A2, PRKCH, RGN, PTGER2, RYK, CD80, RBM8A, PSMA1, GRTP1, ABCB11, ANKS1B, RIPK2, MAP4K2, MRPS28, SLCO2A1, GRAMD1A, SLC3A2, CAPZB, CLDN1, VEGFA, UNC119, IVD, TAF9, REN, FGFRL1, SON, CAMK2B, RNF185, PLEKHG2, SGSH, FANCB, TYMS, EIF2AK3, MAPK13, RPS6, PHF6, USP14, YWHAB, PRCP, TCF15, SNCA, TRIB3, FIP1L1, ICOS, EPB41L1, HIP1R, PPARG, FXR1, SH3GL2, DOCK8, CAV3, PIGV, PCCA, CHD7, ENPP1, BMX, RREB1, VHL, SLC25A42, CHRNB1, STX1A, PSMB2, VAC14, TRAF2, MYADM, FOXP1, TCIRG1, CPLX1, RPGRIP1, SERPINE2, PRNP, PKD2L1, CCBE1, SLC25A19, PROC, ITGA7, SLC2A1, FAT4, DNAJC5, SLC8A2, BAD, MTDH, CASP1, GABRB3, KLHL7, JAM3, RERE, SKI, FBN1, GATAD2B, KIF13A, TIMP2, RHAG, KLRC4, PDXP, SVIL, RTN4R, RNF135, MRPS22, KYNU, SESTD1, TRPM7, BCL6, PDE6B, CDKN1C, ATP7A, NR1I2, AAAS, PTN, JAM2, TRIP4, IL1RAPL1, SETD3, THAP1, RIF1, GIT2, RND2, LMNB1, PALLD, PRKAA1, TLR2, TLN1, VCL, NDUFS3, RPS29, AFF4, SLC9A1, PTPRO, DKC1, SLC39A13, SDC1, SFPQ, TP53, HADHA, UMOD, BAP1, PLCG2, ERBB3, TNFAIP3, LHX4, PSMC3, NPFF, GAN, AP4M1, PPBP, CD40, GFI1B, JPH3, MAPK3, CLEC7A, PLCE1, ITM2A, SREBF2, PRPH, ATG3, DCPS, CAPG, PGAM2, THOC3, MTM1, ACVR1, PPARD, PSMB6, BCAS3, RELB, CUL3, BAG5, RPL35, CD177, USP6NL, S100P, MAPK9, PIK3CA, CUL4B, MCM4, EP300, RNF13, MTMR2, FBXO44, GPAA1, CASK, IL18R1, MRPL23, YY1, USP36, IDS, BDNF, SH2B1, CALR, IFIH1, PLXND1, SLC35A1, TLR4, SAMD9, PNN, RFC4, SOX7, MRPS12, C4BPA, RAB3D, PEX11G, VASP, PDGFRA, RAB13, NLGN2, MYOT, RALA, PDHB, C5, SYNGR1, WDR26, PODXL, MDH2, BLM, CEP72, DAZ3, RIPK1, RAC3, CD151, PTPN2, TRPV3, GCM1, SYP, ATXN2, USP13, CIAPIN1, TRAF6, HNMT, TGFBRAP1, SPTBN4, PIK3CD, STAR, PRPF18, PANK1, RNF113A, HS6ST1, SLC25A4, ALG13, SOCS1, MYH6, SORD, PANK2, KL, PRDM15, CNOT3, XBP1, B2M, WNT2, PLSCR3, AP3B1, CCL14, SUCLA2, ADIPOQ, SLC6A7, LOXL3, CAMK4, PPP5C, MBTPS2, ACBD5, OR2A25, GNG2, MAPK1, UBE2A, BRAF, NCF4, SP3, COASY, OFD1, BBS4, EFTUD2, PPP1R9B, XPC, RBBP4, TRAF3IP3, DPM1, CREBBP, RASA1, CHCHD2, C9orf72, ARHGAP18, SDHD, UBL5, LRPAP1, RPS27, SULT1A3, ALKBH8, HIRA, RPS6KB1, KIF23, TERT

Column: 12920_2022_1306_MOESM3_ESM.xlsx-GO_gene_sets_used_in_the_GSEA-Unnamed_270
Caption: Additional file 3. GO and KEGG gene sets used in the GSEA
Genes (367): PRCP, PLCB4, CD2, SLC11A1, DMXL2, RREB1, PRDM15, STAU1, BCS1L, STAT6, FANCB, YES1, SET, S100A11, KCTD1, USP8, PRKCI, AIM2, TRAM2, CPNE1, PLXNA3, RBBP8, NUP107, MAPK13, TAF3, CDK5RAP2, DHDDS, PARP6, RPS6KA5, COL11A2, PTPN11, NOLC1, NEK10, RAB22A, PRKACB, MINPP1, COL5A1, LAMB3, PDZD11, CD74, TBCD, SORT1, NRP1, COL11A1, PSMB7, CDAN1, DHX16, IFT80, FLI1, VDAC3, STXBP3, ATXN1, TFAP2A, ACTG1, KRAS, KCNK15, PDGFRB, PHYH, RELN, CXCL12, CD86, SNX16, SLIT2, BCL2L12, EIF5A2, SPPL2B, SLC7A5, PSMB10, MAPK3, C6, RFC5, DAZ2, YY1, SLBP, COL9A3, GNPAT, EFTUD2, CBL, ACAD9, RFC2, NGLY1, ARHGEF5, TIMM22, CAMK2B, BARD1, COL4A1, NLGN4X, CYP26B1, TRAPPC4, EVC, DCXR, ARID5B, ADIPOQ, PDK1, TRIM11, NIN, ZW10, SEMA4A, PLD1, AHDC1, NDUFS8, B4GALT5, NR2C2, CHD7, PICK1, ITGA6, PSMD9, CDYL, PSAT1, SNCA, RPS3, STAR, GNPTAB, MASTL, RRM2B, PPID, C2, ROPN1L, SPAST, SEC24C, FOSL1, KIF3B, CACNA1D, POLG, SASH1, RBM8A, LIME1, ACBD5, NHERF1, PDXP, P2RY12, TSC1, DYRK1B, JMJD1C, ACTN1, RBL1, C1QBP, SLC6A8, CASP10, CLN6, RSPRY1, LMLN, DIAPH3, GHRL, SH3PXD2A, KIF2B, LDB1, FBN2, SLC24A1, HRAS, LMNA, DDIT4, CNTNAP1, ARX, TNXB, ZDHHC6, MST1, SLC4A4, ALG9, CBLB, RARG, RNF125, SAMHD1, TNNC2, HMGA2, TERF2IP, PPP3CA, NEK1, DARS2, PMM1, RAB3D, PRPF31, ACTN2, TAF2, DOCK8, ACSS2, BMP6, ZAP70, RNF2, NR1D1, PIK3CA, ATP6V1A, TNF, TAS2R38, RYR2, BCL2, PCCA, HDAC8, PEX14, PPARG, PSMB3, TBK1, SORL1, RAF1, OGT, BAK1, SPTBN4, RPGRIP1, RPL35A, UPF3A, RNF168, TRAF6, SYTL5, AKR1C3, PMPCA, IRS2, ARG1, HESX1, POLR1D, NDUFA1, ALDH3A2, SQSTM1, SLC39A13, RPL27, SGPL1, WNT3, PLSCR4, RAB5A, MYOD1, TSEN34, SGCE, SLC35C1, NOG, ZNHIT3, S100A12, NFKBIZ, FOXRED1, SLC12A6, FBXO44, TBX19, HDAC4, MCOLN1, STAMBP, ACTA2, PSMC2, DPF2, FBN1, IQSEC2, MAP1B, RANGAP1, TRIB3, BDKRB1, CALR, OR5C1, ARHGAP11A, BMPR2, APBB1IP, DDX21, DST, CD55, NDUFS4, GDAP2, XRCC3, SLC28A1, CHMP2B, CRB3, BGN, BPGM, PSMA6, CEACAM1, PSPC1, ADAMTS4, XRCC1, CASP3, GDPD2, SOS1, STX1A, RASA2, SEMA7A, MAP2K1, RIN2, TRPM4, MYH3, SYT12, GTPBP1, PABPC4, SULT2B1, PPIA, FANCD2, DNAI2, SCO2, SDCCAG8, ANG, SPN, BMP5, CTBP1, APOBEC3B, CNOT3, TRPC1, SKI, SOCS3, RCOR3, PGAM1, SLC25A22, PECR, BCL3, BLM, ERRFI1, ATG5, PIK3CB, WDR1, DNAJC6, TGDS, VAV2, FRMD4A, CHST3, ITM2C, USH2A, TBL1X, VCP, TNNT3, SYVN1, AP3B1, GATAD2B, OR4C45, SLC8A1, MRPS25, RTEL1, BTAF1, PTPN1, RELA, PEX11B, CAMK2N1, BRPF1, UBE2B, ADAM9, SIPA1, PELI1, RPS7, PSEN1, SLC22A13, COL9A2, ADSL, PSMC4, DPM2, RIC8A, EXOSC5, CCL16, EIF4ENIF1, TRPC6, KCNK16, BMP7, TYROBP, STS, YWHAE, FBLN5, DENR, PAX8, USP36, TAF13, SPATA7, ADCY6, TLN2, PRDX6, RXRB, BLZF1, SNTG2, ELOVL1, WNT10B, REN, MYH9, PTPN6, ZNF541, NUP37, PTGER3, CDC14B, S100A6

Column: 12920_2022_1306_MOESM3_ESM.xlsx-GO_gene_sets_used_in_the_GSEA-Unnamed_271
Caption: Additional file 3. GO and KEGG gene sets used in the GSEA
Genes (352): ABCE1, PIK3CD, PNPO, ACTN4, SPATA9, IDS, SPAG1, TRPC4, MAPK8, CHST10, BCL6, SFRP1, ACVR2A, CDH23, SIN3A, AFF4, TNFSF4, SLC25A15, POR, PSMC5, SLC30A10, NCOA1, CD81, KIAA0753, MPL, HPS5, GUCA1B, GAD1, SLC8A3, ABCC3, BRD2, KY, AKR1D1, CHMP2B, SDHA, FADD, CDCA7, SCN1B, NF1, CUL3, FBXW11, LOXL3, CCL3, TMEM127, PSEN2, PINK1, RTN4R, MANBA, KIDINS220, TGFB3, FBLN5, LRP5, NDUFS4, B3GALT6, SEMA3F, GBA1, PTPRC, PICK1, COG7, MRPL44, SMARCD2, FLNA, CCDC47, CCL19, WAS, MRPS21, ADIPOQ, SPTA1, SRC, TSC2, RAB11A, STX8, EXT1, CD4, MRPS22, NOLC1, CA9, SNCA, KLHL15, RP2, PMM2, BCAS3, PGM1, PIP5K1A, RPS6KB1, SYNE2, ETFB, PTPRM, RALB, ABHD5, CD244, SOCS2, SOX14, PSMB8, CST7, TNNI2, DNALI1, PGK1, CXCR4, CD14, ROCK2, LEP, ARV1, SULT1A1, ATP6V1A, PRKCA, MYCN, UBP1, ITGB1BP1, USF1, FIGN, SLC12A2, GATA4, STXBP1, ATXN1, SPARC, TPM2, ADAMTS4, AP3B1, TSC1, PTPN2, TLE1, PLAA, LZTR1, RABEP2, ZDHHC3, ADNP, SMAD3, ZNF462, CCT3, BGN, OTUD6B, BMPR1A, TP53INP2, RGN, ARHGEF11, PSMB4, CD28, NDUFA3, DHX33, ZIC2, SQSTM1, PLD2, RAI1, SLC2A1, ACADVL, USP1, GTPBP10, MRPL12, EIF2AK3, ICOS, AFF2, CEACAM1, TRAPPC4, PSEN1, NEUROD2, MAF, SLC25A4, POLR3D, ENG, PTPN1, SEMA4A, SCP2, MBD5, PTPN12, OR5K4, COASY, TMEM25, TRPS1, SPTBN5, RXRG, BRCA2, TSSK3, YWHAE, HAVCR2, CD74, HMGA2, WNK1, PNKD, CALM3, RYR2, MAP2K2, ARL6IP1, PTK2, CLOCK, RECQL, ORMDL1, TSPAN4, ING3, MCTP1, PYGB, GNA14, GCLC, ACSM3, BAX, PINX1, PTCH2, CUL4B, PDK2, MSN, RECQL5, CCL2, FANCA, MECP2, BIN1, RDH5, SREBF1, ATPAF1, CABP4, NCK2, ITM2C, ABCC6, WNT11, CD3E, DRC2, GTF2E2, FGF3, POPDC1, ACTN2, KCNAB3, PEX3, POMT2, FSCN1, SLC6A9, PTPN11, DDI2, PICALM, ENPP2, ING5, PKN2, RBL2, PPT2, TNFRSF14, JMJD1C, KLHL7, TTF2, CHRNA6, ACTG1, INSR, IFT52, TFR2, LIME1, TGFB1, RAP1B, IGBP1, TAT, OTX2, CDC14A, PTAFR, VASP, CTNNBIP1, VEGFA, PPP1R9A, COX7B, PYGO2, ADAMTSL2, MAD1L1, CLEC6A, TBC1D10A, RBBP6, CPNE1, RGS2, FH, DPF2, TAF7, BCL2L1, PLAG1, PRKACA, NDEL1, DEGS1, INPP4B, CASK, SPG21, ZAP70, AVP, ADAMTS1, SLC24A1, HERC1, SPAG6, SCNM1, SF3A2, ROM1, PTP4A1, BAD, MRAS, DDX3Y, PRNP, NLGN4X, CHD7, SYT12, SFRP2, RNPEP, PROKR2, NSDHL, VAMP8, LSS, SCN10A, GNE, SOCS3, PPIB, PSMF1, ACSS2, FAM111A, RYR1, RFC1, CAV1, RAB27A, SMARCD3, TP53, PNPT1, BDNF, UCHL1, RHBDL1, SKI, SLC11A1, PIK3CB, MAPK1, CD248, BUB1B, BBS1, PRKAR2B, COL11A1, SLC22A13, EP300, PSRC1, MCTP2, KEAP1, TBX18, SLC7A7, USH1G, ARHGAP18, IL27RA, C3AR1, NDUFS8, PSMC6, STAT5B, PTN, SOX18, SIX3, CHST3, ISG15, STAG2, NLRP3, PPID, ISL1, ALPL, IQGAP1, TMBIM1, OR2A5, ESPN, RRM2B, UNC119

Column: 12920_2022_1306_MOESM3_ESM.xlsx-GO_gene_sets_used_in_the_GSEA-Unnamed_272
Caption: Additional file 3. GO and KEGG gene sets used in the GSEA
Genes (361): SPAST, CHIC2, CHRNA10, LEPR, FEZ1, COL13A1, PIK3CG, DOCK10, WDR48, KRT18, FGF18, TFAP2A, NOG, TNNI3, BAX, VAPA, PDIA4, PLSCR1, NPR2, RNF31, PROK2, ATP7A, BCAS3, GNPTAB, CALM1, NR1H2, CCL20, RAD51C, PORCN, IMMP2L, NRAS, PPP2CA, ALMS1, MBD5, CHD7, XRCC4, SLC6A12, NHERF1, SOX13, LGMN, CCL4, G6PC2, MELK, GMPPA, FLNB, TOMM20, GMPPB, PGM1, WDR19, BIN1, BMP7, GAD1, LCN1, TGFBR1, TMEM38B, RET, EIF5B, ZIC2, BNIP3, PSMC6, TBC1D23, MID2, TRPC5, ABCB4, SLC18A2, BUB1, TFG, PIK3R1, CASP8, HGD, SHMT2, CACNA2D3, POU4F1, PSMF1, C5, CFLAR, CD9, PPIG, RTN2, KRT20, GTF2I, TARBP2, CNTNAP1, COL5A1, SQSTM1, LTV1, MYH3, HOMER2, CD14, CAMK2B, LRTM2, ASCC2, UBE3B, TSC2, FBN1, RARRES2, BBS7, DLG3, RGS1, PLAA, CASK, FANCF, PIWIL1, ERLIN2, RCC2, DLGAP2, PDPK1, SOCS2, PTPN1, AFF4, PIGV, HNMT, SOS1, SVIL, TUBGCP2, PEA15, USP14, PCBP4, RAC1, MAP2K3, BAZ1B, PIGQ, EDN1, CXCL12, VAMP8, GP9, SRC, PHACTR4, PSMC1, UBE2A, SH3GL1, BAG4, DUSP26, AIM2, RBM39, SLC4A8, PYGL, STK11, ACVR1, RORA, CACNB3, GTPBP3, UCHL1, TECTA, EVI5, ATM, REV3L, PRKCD, MAS1, CAV1, RUVBL1, LMNB2, SENP2, RNF7, DHDDS, RLBP1, WNK3, TUBA1A, ALG2, TRIM25, GDF15, OSTM1, ELOVL4, SGCG, PLA2G6, NEK1, SEMA4A, RYR1, TBCD, TRPM4, DNASE2B, BICD1, VAMP2, CPLX1, PINK1, TMF1, COL4A4, PRRT1, HDAC4, UCP2, IQSEC2, PTPRS, TYRO3, BCOR, PRPS1, RPGR, SMO, GATA1, NLGN2, MRPS22, DHX35, VIL1, ERCC1, FADD, LDB1, MAN1C1, SFRP2, HOOK1, DPF3, RAF1, DHH, CBL, DNAH1, SCO2, EIF2B5, SLMAP, PTGER1, CLDN19, PIGY, CACNA2D2, MEN1, CDK10, TSEN34, ASH1L, STX16, B2M, ARX, RHAG, TNS1, CACNA1B, CCR2, NCK2, OTUD6B, YWHAG, COQ3, SPOCK2, GRIPAP1, RASA1, KIF14, MAPK9, TUBB3, WNT2B, CYP17A1, PTEN, PRKAA1, DGKE, LMO4, BCL10, TLR4, LATS1, FKBPL, STAT1, RTN4, RELA, NFIX, CARD11, CAMK2D, ZFYVE26, SYP, TRIM14, HSD3B7, DAZ3, OFD1, CYP4F11, MIB1, PDYN, FGFRL1, CD28, NDUFS1, SLIT2, PTPRC, COXFA4, PSMB5, BMPR2, PRKACB, IKBKE, RIN3, ANAPC1, VAV1, AURKB, PTAFR, IL1RAPL1, PSMB9, COL6A2, COASY, LITAF, PDK3, CD4, CUL7, SERPINA1, NDUFB10, NCALD, STX1A, USP1, SPCS3, CASP3, LOXL3, SSB, TPR, CCBE1, CAV2, TRIT1, NIPBL, RYR2, SH3PXD2B, KCNAB3, MRPL17, RAP1A, MVK, BTK, SAFB, TBC1D4, ROCK2, ANTXR1, SOS2, MAP1LC3B, FOXJ1, PLOD1, TESC, TYMS, TOLLIP, BCAP31, GTF2IRD1, ROBO3, SERPINH1, CUL4A, BRMS1L, KRIT1, SORT1, HIF1AN, ARHGEF2, C4BPB, RAD50, PPP1R9B, GBA2, RPS7, COL9A3, BLK, CAMK2G, BMX, ZBTB16, PHIP, KLHL7, MRPS12, STAT3, BID, RPL31, EDA, SLC5A6, RGS3, XAB2, BDNF, ORMDL3, MPDU1, NRP1, ALDH6A1, NKX2-6, FANCL, SERPINA7, WT1, MNS1, CIAO1, CTNNB1, SFRP1, PRPF3, COL12A1, RRAGD, WNT1, SULT1E1, TMSB4X, PLXND1
